Paper: PMC10937653
Source: Rummagene, which extracts columns of genes from supplementary tables. Genes are given as human symbols even where the study used another organism, and not in the table's order.

Column: 41598_2024_56060_MOESM4_ESM.pdf-0-Unnamed_4
Genes (5): NFS1 RBM12 PHF20 RBM39 SPAG4
